Paper: PMC10721632
Gene lists read by software from the paper's tables and supplementary files (Rummagene). Names were converted to human gene symbols, whatever the organism studied; row order is not kept.

Column: 41467_2023_43896_MOESM7_ESM.xlsx-Fig_6i-Gene_expression_in_macrophages_in_human_endarterectomies
Caption: Source Data
Genes (19): ASPN ITGBL1 OSBPL6 SLC37A3 CAVIN1 HMOX1 CD38 SCD5 PTEN GLT8D2 FABP4 SLC12A2 FAP LEP CCL2 DKK3 THBS2 CD44 ZEB1
